Source: Rummagene, which extracts columns of genes from supplementary tables. Genes are given as human symbols even where the study used another organism, and not in the table's order.

Genes (5): C2, C3, C4A, C5, C6
Column: 41467_2024_Article_53198.nxml-Table_1-Unnamed_0

Paper: PMC11480200
